Gene lists read by software from the paper's tables and supplementary files (Rummagene). Names were converted to human gene symbols, whatever the organism studied; row order is not kept.

Genes (109): ADNP2 ASCL3 BATF2 BCLAF1 CAMTA2 CIC CIZ1 CLOCK CREB3L4 DBP DBX2 DR1 E2F1 ELF2 ERF EZH2 FOXD2 FOXD3 FOXM1 GABPB1 GMEB2 GSX1 HDX HES5 HEY2 HOXA4 HOXC13 HOXD13 IRF3 KLF13 MIER1 MLX MNT MSX2 NFAT5 NFE2L2 NFKB2 NR1H3 NR1I3 NR2E3 OLIG3 PCGF6 PHF20 POU2F1 POU3F3 POU5F1 POU6F1 PRDM4 RBPJ RCOR2 REL RFX1 SNAI1 SOX1 SOX4 SOX5 STAT6 TBR1 TBX6 TCF19 TEAD3 TFAM TFAP2E TFAP4 TFCP2 TGIF2LX TP73 TSHZ2 ZBTB1 ZBTB10 ZBTB2 ZBTB20 ZBTB39 ZBTB9 ZFP91 ZFX ZHX2 ZNF117 ZNF12 ZNF121 ZNF165 ZNF182 ZNF197 ZNF213 ZNF24 ZNF26 ZNF28 ZNF292 ZNF343 ZNF354A ZNF398 ZNF407 ZNF511 ZNF513 ZNF555 ZNF571 ZNF609 ZNF664 ZNF678 ZNF699 ZNF704 ZNF705A ZNF74 ZNF746 ZNF771 ZSCAN2 ZSCAN20 ZSCAN23 ZSCAN25
Column: srep34000-s5.xls-Table_S4-Unnamed_26
Caption: Supplementary Table S4

Genes (98): ARID3A ATF4 BARX2 BBX BCL11A BCLAF1 CDX1 CEBPA CEBPZ CLOCK CTCFL CXXC1 DLX3 E2F6 ELF1 FOXA3 FOXD3 FOXM1 FOXO4 GATA2 GMEB1 HAND1 HES1 HIF1A HINFP HIVEP3 HOMEZ ID2 IRF3 IRF5 JAZF1 JUNB JUND KLF8 LCOR MIDEAS MLLT1 MLXIP MYBL2 MYC NFKB1 NFYA NSD2 POU3F2 POU4F3 POU6F1 PRDM12 PRDM2 PRDM8 RFX7 RFXANK SKI SMAD2 SNAPC4 SPDEF SPIB STAT5A TCF19 TCF20 TFAP2D THRA TOE1 VDR ZBTB10 ZBTB2 ZBTB3 ZBTB47 ZFP2 ZHX2 ZKSCAN2 ZNF117 ZNF142 ZNF19 ZNF195 ZNF202 ZNF227 ZNF233 ZNF280A ZNF286A ZNF319 ZNF354A ZNF354C ZNF382 ZNF385A ZNF407 ZNF425 ZNF480 ZNF511 ZNF557 ZNF566 ZNF581 ZNF593 ZNF605 ZNF629 ZNF718 ZNF83 ZSCAN2 ZSCAN20
Column: srep34000-s5.xls-Table_S4-Unnamed_27
Caption: Supplementary Table S4

Genes (102): CBFB CIZ1 CLOCK CREB3L1 DMRTA1 E2F1 E2F6 ELF1 ELK1 ELK3 EPAS1 ETS1 HES1 HIF1A HNF4A HOXB9 IRX2 JUN KLF17 LHX4 MAF MAFF MAZ MGA MNT MTF1 MXD4 MYBL1 NFIB NFIX NFX1 NKRF NR1D1 NR1H2 NR2C1 NR3C2 NRL NSD2 OLIG3 OVOL2 PATZ1 PCGF6 POU3F2 POU3F3 PPARA RAX2 RBPJ RFX5 SALL2 SCRT1 SP5 SPDEF STAT2 TCF19 TFDP3 TFEB TOE1 TP73 UBTF YBX1 ZBTB2 ZBTB46 ZBTB48 ZBTB7A ZBTB9 ZFP41 ZHX2 ZIC5 ZNF142 ZNF195 ZNF207 ZNF213 ZNF274 ZNF28 ZNF280B ZNF285 ZNF326 ZNF333 ZNF334 ZNF33A ZNF394 ZNF410 ZNF425 ZNF436 ZNF462 ZNF490 ZNF496 ZNF511 ZNF592 ZNF625 ZNF649 ZNF664 ZNF678 ZNF689 ZNF704 ZNF706 ZNF708 ZNF746 ZNF830 ZNF839 ZNF93 ZSCAN10
Column: srep34000-s5.xls-Table_S4-Unnamed_28
Caption: Supplementary Table S4

Genes (101): ALX3 ASCL1 BMP2 CAMTA1 CAMTA2 CEBPB CREBZF DMBX1 E2F2 EN2 EZH2 FOSL1 FOXA1 FOXD2 FOXF1 FOXN2 FOXO4 HBP1 HIF3A HINFP HIVEP3 HNF4G HOXD13 HSF5 KLF1 KLF11 KLF8 LHX4 MAFB MEF2D MNT MSX1 MXD4 NFATC2 NFIA NFIC NFRKB NR2C1 NR2C2 PATZ1 PCGF6 PKNOX1 PLAGL1 POU2F1 POU5F1 POU6F1 PRDM15 PRDM2 PREB REST RORA SMAD1 SMAD2 SOX6 SP3 SP4 STAT1 TAL2 TBR1 TFDP2 TOE1 TP73 TSC22D2 UBTF WIZ XBP1 ZBTB22 ZBTB46 ZBTB9 ZNF124 ZNF143 ZNF169 ZNF182 ZNF184 ZNF2 ZNF20 ZNF207 ZNF235 ZNF239 ZNF273 ZNF287 ZNF317 ZNF319 ZNF410 ZNF512 ZNF519 ZNF530 ZNF593 ZNF613 ZNF622 ZNF623 ZNF641 ZNF658 ZNF689 ZNF704 ZNF706 ZNF710 ZNF771 ZNF830 ZNF839 ZSCAN21
Column: srep34000-s5.xls-Table_S4-Unnamed_29
Caption: Supplementary Table S4

Genes (98): ARID5B ASCL1 CLOCK DLX5 DRAP1 DUXA E2F1 E2F6 FAM170A FOSL1 FOSL2 FOXI1 GCM2 GLIS2 GON4L HES1 HES4 HIF1A HLF HMBOX1 JUN KLF10 LCOR LHX9 MXD1 MYBL2 NFE2L3 NFX1 NHLH1 NR2E1 NR2F6 NRL OSR2 OTP OTX2 PBX3 POU3F2 POU5F1 PPARA PRDM2 PRDM4 PRRX1 REL RELA RERE RFX2 RFXANK RREB1 RXRB RXRG SOX15 SP8 STAT5A TCF7L1 TFAM TFAP2E TOE1 TSC22D1 VEZF1 VSX2 ZBTB14 ZBTB18 ZBTB2 ZBTB21 ZBTB38 ZBTB39 ZBTB40 ZBTB48 ZFHX3 ZFP36L2 ZFX ZHX1 ZKSCAN7 ZNF140 ZNF189 ZNF248 ZNF276 ZNF292 ZNF32 ZNF322 ZNF341 ZNF354B ZNF385A ZNF407 ZNF408 ZNF486 ZNF496 ZNF57 ZNF570 ZNF574 ZNF599 ZNF600 ZNF641 ZNF648 ZNF691 ZNF746 ZSCAN10 ZSCAN29
Column: srep34000-s5.xls-Table_S4-Unnamed_30
Caption: Supplementary Table S4

Genes (95): ADNP2 AR ARHGAP35 ATF6 CAMTA2 CASZ1 CBFB CEBPZ CLOCK DBP DEAF1 DRGX E2F1 E2F2 ELK4 GON4L GSC HBP1 HIVEP1 HIVEP3 HOXB9 IRX1 JDP2 KLF9 LHX2 MAF MAFF MAFG MAFK MEF2B MLLT3 MLXIPL MXI1 MYBL2 MYT1L NFE2L2 NFKB2 NR3C2 NSD2 PBX4 PCGF6 POU2F1 POU6F1 POU6F2 RAX REL RFX1 RXRA SALL2 SNAI2 SOX12 SRF TBX10 TBX6 TCF19 TCF3 TERB1 TFAM TFDP3 TGIF1 TP53 TSHZ2 VAX2 XBP1 ZBTB38 ZBTB9 ZEB2 ZFP69B ZIM2 ZNF117 ZNF165 ZNF207 ZNF214 ZNF230 ZNF280A ZNF32 ZNF343 ZNF354A ZNF41 ZNF426 ZNF430 ZNF500 ZNF507 ZNF530 ZNF540 ZNF547 ZNF574 ZNF581 ZNF593 ZNF622 ZNF665 ZNF670 ZNF681 ZNF777 ZNF84
Column: srep34000-s5.xls-Table_S4-Unnamed_31
Caption: Supplementary Table S4

Genes (93): ADNP2 ARHGAP35 ARX ATF1 BCLAF1 CAMTA2 CIC CREB3 DMTF1 DR1 E2F1 E2F4 E2F6 E4F1 EBF4 ELF3 ELF5 ERG ETV2 EZH1 FOXK2 FOXS1 GLIS3 HOXC13 HSF2 IRX6 KLF13 KLF4 LHX5 MITF MNT MSX2 MYC NEUROD1 NFE2L2 NFKB1 NFX1 NR3C2 NSD2 ONECUT3 PAX3 PHF20 POU5F1 PRDM15 RELB RFX5 RORA SMAD3 SOX4 SOX9 SP110 TAL2 TBX6 TCF19 TCF3 TEAD4 TFAP2B YY1 ZBTB14 ZBTB2 ZBTB46 ZFP36L2 ZFP64 ZKSCAN3 ZNF12 ZNF142 ZNF155 ZNF175 ZNF207 ZNF25 ZNF32 ZNF333 ZNF341 ZNF445 ZNF473 ZNF479 ZNF48 ZNF507 ZNF513 ZNF530 ZNF574 ZNF580 ZNF581 ZNF609 ZNF611 ZNF613 ZNF664 ZNF689 ZNF706 ZNF714 ZNF839 ZSCAN16 ZSCAN5A
Column: srep34000-s5.xls-Table_S4-Unnamed_32
Caption: Supplementary Table S4

Genes (91): ALX4 ATF7 BBX BCLAF1 BNC1 CAMTA2 CREB5 CUX2 DDIT3 DMRT2 EGR4 ETV3 FOXI1 FOXK2 FOXN3 GLI2 GMEB1 GON4L GSC GSX1 HBP1 HESX1 HEY2 HHEX HIF1A HOXC8 IRF1 KLF13 LBX1 MAFG MNT NEUROD4 NFATC3 NFE2L2 NPAS2 NR3C1 PAX2 PHB2 POU2F1 POU2F2 RBPJ RELA RFX2 RFXANK SMAD4 SP1 STAT3 TCF15 TCF20 TEAD3 TFAP2E TFAP4 TFE3 TGIF1 TP53 TP73 TSHZ3 UBTF ZBED4 ZBTB12 ZBTB25 ZBTB35 ZBTB41 ZBTB46 ZBTB9 ZFHX3 ZFP41 ZFP91 ZKSCAN5 ZNF169 ZNF25 ZNF275 ZNF366 ZNF385A ZNF441 ZNF445 ZNF483 ZNF486 ZNF519 ZNF558 ZNF622 ZNF639 ZNF646 ZNF681 ZNF688 ZNF695 ZNF711 ZNF714 ZNF79 ZNF93 ZSCAN29
Column: srep34000-s5.xls-Table_S4-Unnamed_33
Caption: Supplementary Table S4

Genes (89): ADNP ATF6 BBX CEBPZ CREM CTCF CXXC1 DEAF1 DPF2 DRAP1 E2F1 ELF1 ETV3 EZH2 FOXM1 FOXO3 FOXO4 GABPB1 GRHL2 HAND1 HES2 HIVEP2 HSF4 ID2 IRF2 IRF6 KCMF1 MAFA MAZ MEF2D MIER1 MLLT1 MNT MYT1L NR3C2 NSD2 PAX7 PCGF6 POU1F1 POU2F1 PRDM13 RARG REST SIX1 SKIL SMAD2 SMAD3 SOX11 SOX12 SREBF1 SREBF2 TBX1 TBX3 TBX5 TCF19 TCF25 TCF3 TEAD1 TEAD2 TFAP4 TFDP2 TSC22D2 ZBTB17 ZBTB22 ZEB2 ZNF114 ZNF124 ZNF184 ZNF195 ZNF211 ZNF226 ZNF229 ZNF236 ZNF24 ZNF25 ZNF28 ZNF366 ZNF467 ZNF488 ZNF513 ZNF526 ZNF530 ZNF554 ZNF57 ZNF585B ZNF620 ZNF622 ZNF695 ZNF839
Column: srep34000-s5.xls-Table_S4-Unnamed_34
Caption: Supplementary Table S4

Genes (89): ADNP2 ATF5 CDC5L CEBPZ CLOCK DEAF1 DLX3 DMBX1 E2F1 E2F6 ELF1 ELF3 EN1 ETS2 ETV3 EZH1 EZH2 FOXA3 FOXD4L6 FOXM1 FOXQ1 HAND1 HIF1A HIF3A HNF1A HOXA6 HOXB3 HOXC8 IKZF4 INSM1 IRF2 IRF9 JUND LHX9 MEIS3 MITF MLLT3 MYT1 NFIC NFKB1 NKRF NR1D2 NR1I3 NRF1 OLIG3 OTP PCGF6 POU5F1 RBPJ RFXANK RORC RREB1 SIX4 SOX3 SOX4 SP5 TEAD3 TFAM TFDP1 TFDP2 UBTF YY1 ZBTB11 ZEB2 ZFP36L1 ZFP41 ZFP91 ZHX2 ZNF114 ZNF169 ZNF239 ZNF25 ZNF276 ZNF385D ZNF449 ZNF524 ZNF557 ZNF561 ZNF565 ZNF575 ZNF608 ZNF615 ZNF672 ZNF699 ZNF705A ZNF71 ZNF710 ZNF750 ZNF75D
Column: srep34000-s5.xls-Table_S4-Unnamed_35
Caption: Supplementary Table S4

Genes (83): ASCL2 ATF4 CDC5L CIZ1 CLOCK CREB3L1 DMTF1 E2F1 ERF ETS2 EZH2 FOXM1 GATA3 HAND1 HEYL HOXC13 IKZF3 MAFK MAX MEOX1 MIER1 MLX MXD3 MYC NFE2L1 NFIX NFYB NR2F2 NR3C2 NRF1 PAX5 PHF20 POU1F1 POU3F3 POU4F2 POU5F1 POU6F1 PRDM2 SALL2 SCRT2 SHOX2 SMAD2 SNAI3 SOX18 SPI1 TCF19 TCF20 TFE3 TRERF1 ZBTB14 ZBTB20 ZBTB26 ZBTB48 ZFP41 ZFP62 ZHX3 ZKSCAN2 ZNF114 ZNF138 ZNF2 ZNF25 ZNF276 ZNF280D ZNF318 ZNF337 ZNF35 ZNF385B ZNF394 ZNF423 ZNF430 ZNF445 ZNF470 ZNF473 ZNF491 ZNF518A ZNF593 ZNF610 ZNF623 ZNF639 ZNF705D ZNF706 ZNF710 ZNF84
Column: srep34000-s5.xls-Table_S4-Unnamed_36
Caption: Supplementary Table S4

Genes (77): ADNP2 ATF6 BBX CAMTA1 CEBPZ CERS3 CREM CTCF CXXC1 DLX2 E2F1 E2F4 ELK4 ETS1 ETV3 EZH2 FOXM1 HOXB5 MAZ MLX MNT MYBL1 MYBL2 NR2C1 NR2F2 OVOL1 PBX2 PCGF6 POU2F1 POU3F2 RAX2 REST RHOXF1 SIX1 SIX4 SMAD2 SMAD4 SPDEF STAT6 TAL1 TCF7L2 TFAM TFAP2B TFCP2 THRA USF2 ZBTB47 ZFP69B ZFX ZIC2 ZKSCAN2 ZNF10 ZNF142 ZNF169 ZNF174 ZNF189 ZNF268 ZNF3 ZNF317 ZNF319 ZNF32 ZNF335 ZNF33A ZNF354A ZNF423 ZNF439 ZNF460 ZNF491 ZNF519 ZNF571 ZNF593 ZNF608 ZNF668 ZNF706 ZNF74 ZSCAN20 ZXDC
Column: srep34000-s5.xls-Table_S4-Unnamed_37
Caption: Supplementary Table S4

Genes (77): AFF3 ARNT2 CEBPZ CIC CREB3L1 CUX1 DEAF1 DMTF1 E2F2 E2F6 ETV3 EZH2 GATA3 GSC ID3 IRF2 MAFK MNT MXD4 MYC NFATC1 NFATC2 NR1I3 NR2E3 NR2F6 NR6A1 NSD2 ONECUT1 OTP PAX9 PCGF6 PPARD PRRX2 RARG SMAD2 TFAM TFAP2D TFCP2 TGIF1 TSC22D1 TSHZ2 ZBTB22 ZBTB4 ZBTB44 ZBTB49 ZBTB6 ZFP64 ZFP69B ZIC5 ZKSCAN5 ZMAT3 ZNF12 ZNF138 ZNF143 ZNF16 ZNF19 ZNF197 ZNF23 ZNF230 ZNF253 ZNF280B ZNF341 ZNF451 ZNF473 ZNF501 ZNF511 ZNF513 ZNF592 ZNF596 ZNF616 ZNF622 ZNF641 ZNF646 ZNF692 ZNF695 ZNF710 ZSCAN22
Column: srep34000-s5.xls-Table_S4-Unnamed_38
Caption: Supplementary Table S4

Genes (76): ATF7 ATOH1 BATF3 CAMTA1 CREM DLX1 DMTF1 E2F1 E2F3 E2F5 ETV2 ETV6 EZH2 FOXN3 GABPB1 HBP1 HDX HNF4A HSF2 HSF4 INSM1 IRF2 LCOR MXD4 NFYB NSD2 PHB2 POU2F1 POU3F2 RBPJ SALL1 SOX4 SP6 SPIC SRF TCF19 TCF25 TFAM THRB TRPS1 ZBTB40 ZBTB44 ZBTB47 ZBTB49 ZBTB9 ZFP62 ZKSCAN1 ZNF114 ZNF200 ZNF26 ZNF317 ZNF326 ZNF394 ZNF426 ZNF48 ZNF511 ZNF514 ZNF530 ZNF572 ZNF576 ZNF580 ZNF593 ZNF618 ZNF620 ZNF670 ZNF672 ZNF695 ZNF710 ZNF713 ZNF714 ZNF839 ZNF93 ZSCAN29 ZSCAN32 ZSCAN5A ZXDC
Column: srep34000-s5.xls-Table_S4-Unnamed_39
Caption: Supplementary Table S4

Genes (64): ATF2 CEBPG CEBPZ DMRT2 DPRX DRAP1 E2F1 EBF3 ERF GABPA GLI1 HBP1 HEYL HLF HNF4G KLF15 KLF8 MAFK MGA MLLT3 MXD3 MYCL MZF1 NFIA NFYB NR1I3 PAX1 PRDM15 RELA RFX2 SCRT2 SKI STAT5B TCF19 TFAM TOE1 WT1 YY1 ZBED4 ZBTB17 ZBTB34 ZBTB37 ZBTB6 ZBTB7A ZFP37 ZKSCAN2 ZNF148 ZNF296 ZNF32 ZNF335 ZNF35 ZNF354B ZNF410 ZNF446 ZNF474 ZNF514 ZNF518A ZNF519 ZNF641 ZNF662 ZNF714 ZNF718 ZNF839 ZSCAN16
Column: srep34000-s5.xls-Table_S4-Unnamed_40
Caption: Supplementary Table S4

Genes (66): ARNT2 BCLAF1 CBFB CDC5L E2F1 E2F3 E2F5 E2F6 EHF ERF EZH2 FOSL2 FOXM1 GATA6 KCMF1 KLF5 KLF8 MAX MEF2B MXD3 MYBL2 MYT1L NFE2L1 NFE2L2 NKRF NSD2 PHB2 PHF20 PRDM2 RARG RXRB SATB1 TCF25 TEAD1 TFAP2A TRERF1 USF1 ZBTB10 ZBTB16 ZBTB35 ZBTB4 ZFP36L1 ZHX1 ZNF155 ZNF165 ZNF200 ZNF276 ZNF280C ZNF280D ZNF423 ZNF491 ZNF496 ZNF500 ZNF513 ZNF577 ZNF615 ZNF623 ZNF678 ZNF692 ZNF699 ZNF704 ZNF740 ZNF777 ZNF823 ZNF85 ZNF90
Column: srep34000-s5.xls-Table_S4-Unnamed_41
Caption: Supplementary Table S4

Genes (61): ARNT2 ATF2 BACH1 CEBPZ CREBZF DPF1 ETV3 ETV3L EZH2 FOXN2 GMEB2 GON4L HSF1 MIDEAS MXD4 MYBL2 MYC MYT1L NFE2L1 NFIA NOTO NSD2 OVOL2 POU6F1 PPARA PRDM4 RFX5 RHOXF1 RXRA SOX2 SREBF2 STAT5A TFE3 TSHZ2 VEZF1 ZBTB10 ZBTB40 ZBTB9 ZFP41 ZFP62 ZFP69B ZNF101 ZNF257 ZNF267 ZNF277 ZNF280D ZNF319 ZNF322 ZNF530 ZNF623 ZNF689 ZNF692 ZNF705A ZNF706 ZNF710 ZNF714 ZNF74 ZNF761 ZNF91 ZXDA ZZZ3
Column: srep34000-s5.xls-Table_S4-Unnamed_42
Caption: Supplementary Table S4

Genes (56): AR ATF2 BCLAF1 CREB3L2 E2F5 ELK3 ETV6 FOSL1 FOSL2 FOXD2 FOXM1 FOXN3 FOXO4 GLIS2 HIVEP3 HOXC6 KLF3 LCORL MAFF MAFG MAX MEOX1 MSX2 MYBL2 NFYB NR2F2 NSD2 PAX7 POU2F1 PRDM5 RBPJ RELA SKI SOX11 SOX4 SREBF1 TCF19 TP73 VSX2 ZKSCAN5 ZNF133 ZNF267 ZNF280D ZNF335 ZNF358 ZNF443 ZNF516 ZNF579 ZNF592 ZNF607 ZNF620 ZNF691 ZNF706 ZNF707 ZNF710 ZNF75D
Column: srep34000-s5.xls-Table_S4-Unnamed_43
Caption: Supplementary Table S4

Genes (58): BCL11A BHLHE22 DRAP1 E2F1 E4F1 FOXA3 FOXK2 GLI3 HIF1A HOXB8 HOXD1 IKZF4 IRF9 IRX5 MIER1 MXD1 NFIC PROX2 RCOR3 RFX1 STAT2 TCF15 TCF19 TEAD2 TFAP4 TFDP1 TFE3 TOE1 YY1 ZBED4 ZFP62 ZFX ZNF142 ZNF143 ZNF189 ZNF20 ZNF207 ZNF280C ZNF3 ZNF337 ZNF366 ZNF416 ZNF436 ZNF511 ZNF512 ZNF513 ZNF563 ZNF620 ZNF622 ZNF652 ZNF687 ZNF697 ZNF706 ZNF714 ZNF85 ZNF99 ZSCAN16 ZXDC
Column: srep34000-s5.xls-Table_S4-Unnamed_44
Caption: Supplementary Table S4

Genes (57): ATF6B BCLAF1 CAMTA1 CEBPB CLOCK CREB3L1 DEAF1 DLX2 EZH2 FOSL2 FOXM1 FOXS1 GATA6 KLF6 KLF8 MAF MIER3 MYBL2 NFIA NR2F6 PBX3 RELA REST SCRT1 STAT1 TBR1 TCF15 TCF19 TCF7L1 TP73 WIZ ZBTB25 ZFP36L2 ZHX1 ZNF114 ZNF117 ZNF182 ZNF207 ZNF276 ZNF317 ZNF385B ZNF385D ZNF394 ZNF410 ZNF431 ZNF595 ZNF609 ZNF610 ZNF620 ZNF622 ZNF653 ZNF699 ZNF71 ZNF711 ZNF718 ZNF83 ZSCAN16
Column: srep34000-s5.xls-Table_S4-Unnamed_45
Caption: Supplementary Table S4

Genes (55): ADNP2 AHR ARNT2 BCLAF1 CIC CREBZF DPF1 DRAP1 E2F1 ELK1 ETV5 EZH2 FOXK2 HMBOX1 HMX3 HOXC13 HOXC9 IKZF2 IRX2 KLF10 MAFB MLLT1 MXD4 MYBL2 NFIC NFRKB NFYB PHB2 PPARD SNAPC4 SOX4 SP5 STAT1 TFEB VENTX ZBTB2 ZBTB21 ZBTB48 ZBTB49 ZBTB6 ZHX1 ZNF32 ZNF354A ZNF423 ZNF511 ZNF517 ZNF589 ZNF593 ZNF599 ZNF646 ZNF69 ZNF695 ZNF696 ZNF710 ZXDB
Column: srep34000-s5.xls-Table_S4-Unnamed_46
Caption: Supplementary Table S4

Genes (58): BATF CEBPZ CLOCK CREB5 E2F1 ELK1 ETV3 FOXD4L1 FOXM1 IRF2 KLF13 MAF MIER3 MYBL1 MYC NFIC NFIX PATZ1 PAWR PCGF6 PGR PITX3 PLAGL1 POU4F3 PROX2 RERE SOX13 SREBF2 TAL1 TCF7 TP73 VSX1 ZBTB17 ZBTB34 ZBTB35 ZFP36L2 ZFX ZKSCAN2 ZNF10 ZNF133 ZNF142 ZNF174 ZNF207 ZNF22 ZNF236 ZNF28 ZNF354B ZNF366 ZNF519 ZNF557 ZNF563 ZNF581 ZNF608 ZNF641 ZNF681 ZNF69 ZNF76 ZNF839
Column: srep34000-s5.xls-Table_S4-Unnamed_47
Caption: Supplementary Table S4

Genes (53): ATF4 CDC5L DEAF1 DMTF1 ETV4 EZH2 FOXD4 GMEB1 HES2 HHEX HOXC9 LEF1 MAFG MXD3 MXD4 MYBL1 MYBL2 NEUROD4 NSD2 PAX9 PBX4 POU2F1 SATB2 SOX12 TFAP2B TFAP2D TFAP4 TFDP2 VEZF1 ZBTB1 ZBTB10 ZBTB49 ZFP57 ZIC5 ZKSCAN2 ZNF197 ZNF213 ZNF24 ZNF277 ZNF358 ZNF410 ZNF439 ZNF484 ZNF514 ZNF562 ZNF577 ZNF582 ZNF600 ZNF619 ZNF621 ZNF670 ZNF746 ZNF771
Column: srep34000-s5.xls-Table_S4-Unnamed_48
Caption: Supplementary Table S4

Genes (50): ARHGAP35 ATF1 CEBPZ CREB3L1 DBX2 E2F1 E2F5 ETV3L FOXJ1 FOXM1 GATA3 GMEB1 KLF10 MXD1 MYBL2 NPAS1 NSD2 PCGF6 PGR PHF20 PKNOX1 POU2F1 POU6F2 PPARD RARB RFX1 SOX11 SOX18 SOX9 SREBF2 STAT6 VDR ZBTB17 ZKSCAN1 ZKSCAN4 ZNF26 ZNF273 ZNF319 ZNF335 ZNF436 ZNF449 ZNF454 ZNF540 ZNF576 ZNF620 ZNF622 ZNF670 ZNF706 ZNF714 ZSCAN5A
Column: srep34000-s5.xls-Table_S4-Unnamed_49
Caption: Supplementary Table S4

Genes (43): ADNP2 DBP E2F5 FOXO3 HES1 HHEX HIVEP1 IRF2 KLF10 KLF8 MAFG MAX MIXL1 MYBL1 NFIC NFKB1 PCGF6 PKNOX1 PRDM5 SATB1 SIX1 SOX12 TCF19 TP73 TSC22D4 WT1 ZBTB7A ZFP64 ZNF18 ZNF226 ZNF263 ZNF322 ZNF35 ZNF43 ZNF443 ZNF511 ZNF514 ZNF596 ZNF692 ZNF699 ZNF704 ZNF75D ZXDB
Column: srep34000-s5.xls-Table_S4-Unnamed_50
Caption: Supplementary Table S4

Genes (45): CAMTA1 DLX2 DPF2 E2F1 E2F6 FOSL1 GLIS1 HLF MAX MLXIP MTF1 MYBL1 MYBL2 NFIL3 NR1I2 NRF1 NSD2 PAX2 PBX1 PRDM4 REST RFXANK SIX3 SIX5 SP4 TBR1 TOE1 XBP1 ZBTB14 ZBTB33 ZBTB40 ZBTB41 ZBTB47 ZFP2 ZFP82 ZNF117 ZNF214 ZNF277 ZNF500 ZNF518A ZNF554 ZNF713 ZNF714 ZNF740 ZNF81
Column: srep34000-s5.xls-Table_S4-Unnamed_51
Caption: Supplementary Table S4

Genes (42): BBX DPF2 EZH2 FOXN4 GLIS2 GZF1 HEY1 MAFK MGA NFIX NSD2 OSR2 PCGF6 PGR PITX3 RARG RORB TBX3 TCF3 TFEB TP73 ZBTB12 ZBTB33 ZKSCAN4 ZNF133 ZNF142 ZNF217 ZNF221 ZNF236 ZNF263 ZNF277 ZNF335 ZNF358 ZNF480 ZNF485 ZNF655 ZNF669 ZNF672 ZNF691 ZNF706 ZNF76 ZSCAN29
Column: srep34000-s5.xls-Table_S4-Unnamed_52
Caption: Supplementary Table S4

Genes (41): ASCL4 CIC E2F1 E2F5 EZH1 EZH2 FOXP2 GRHL2 HIVEP2 HOXB6 ID2 IRF2 MTF1 NRF1 PPARD PRDM13 PRDM4 RERE SMAD5 TBX6 ZBTB35 ZFP91 ZHX1 ZKSCAN5 ZNF14 ZNF140 ZNF32 ZNF394 ZNF408 ZNF426 ZNF467 ZNF581 ZNF622 ZNF641 ZNF660 ZNF687 ZNF695 ZNF700 ZNF710 ZNF90 ZSCAN21
Column: srep34000-s5.xls-Table_S4-Unnamed_53
Caption: Supplementary Table S4

Genes (38): CEBPB E2F1 ERF FOXO4 FOXQ1 GLI2 KCMF1 MXD4 NSD2 PBX4 PCGF6 PHF20 RARB RBAK RORC RXRA STAT2 TEAD4 TP73 VENTX ZBTB26 ZBTB40 ZFP62 ZFX ZNF239 ZNF385D ZNF407 ZNF44 ZNF468 ZNF576 ZNF649 ZNF664 ZNF691 ZNF706 ZNF710 ZNF81 ZNF83 ZSCAN25
Column: srep34000-s5.xls-Table_S4-Unnamed_54
Caption: Supplementary Table S4

Genes (36): ADNP BCLAF1 CIZ1 FOXK2 GLI3 HSF4 JAZF1 MLX MXD3 MYBL2 NHLH1 NSD2 PATZ1 PCGF6 RARG RFX4 SOX18 TBX20 TBX6 TCF19 TCF3 TFAP2A TFEB ZBTB25 ZBTB9 ZFAT ZNF121 ZNF146 ZNF264 ZNF296 ZNF333 ZNF345 ZNF555 ZNF581 ZNF708 ZNF93
Column: srep34000-s5.xls-Table_S4-Unnamed_55
Caption: Supplementary Table S4

Genes (35): ATF2 CLOCK CREB3L1 E2F6 ETV2 EZH1 FOXM1 HEY1 KLF2 NFATC4 NFE2L3 NSD2 PITX3 SIM2 STAT6 TCF19 TP53 VEZF1 ZBED4 ZBTB44 ZBTB7B ZFHX3 ZFP42 ZNF169 ZNF302 ZNF385A ZNF473 ZNF517 ZNF550 ZNF613 ZNF619 ZNF684 ZNF687 ZNF70 ZNF839
Column: srep34000-s5.xls-Table_S4-Unnamed_56
Caption: Supplementary Table S4

Genes (34): BCLAF1 CREB3 DPF2 E2F6 GABPB1 HOXC13 IKZF5 IRF7 KLF15 LBX2 LCOR MXD3 MYBL2 NFYB STAT6 TCF19 TFDP2 TFE3 TP73 ZBTB22 ZNF117 ZNF23 ZNF296 ZNF341 ZNF350 ZNF394 ZNF438 ZNF473 ZNF518A ZNF547 ZNF563 ZNF629 ZNF74 ZNF76
Column: srep34000-s5.xls-Table_S4-Unnamed_57
Caption: Supplementary Table S4

Genes (32): ADNP AR CREB3 EBF4 GABPA GMEB1 HOXC5 KLF1 MAFK MNT NFIC NR1H2 NR3C2 NSD2 PRDM12 TCF19 TFAM ZBTB10 ZFP2 ZKSCAN3 ZNF23 ZNF239 ZNF516 ZNF554 ZNF576 ZNF641 ZNF658 ZNF678 ZNF704 ZNF706 ZNF714 ZNF85
Column: srep34000-s5.xls-Table_S4-Unnamed_58
Caption: Supplementary Table S4

Genes (30): ADNP BMAL2 CREB3L4 CTCF E2F1 EZH1 FOXD3 FOXJ3 FOXN2 MGA MYBL2 NFKB1 NFX1 NR1H2 PITX1 REST RFXANK RREB1 SOX5 STAT6 TFDP2 VEZF1 ZBTB43 ZNF141 ZNF18 ZNF25 ZNF408 ZNF483 ZNF575 ZNF589
Column: srep34000-s5.xls-Table_S4-Unnamed_59
Caption: Supplementary Table S4

Genes (31): ADNP2 DMTF1 E2F2 E2F3 FOXC2 FOXO1 GRHL2 HAND2 MLXIP MXD3 MYBL2 NFIC NFKB1 RFXANK TBX1 TFAP2A TOE1 UBTF ZBTB20 ZBTB4 ZFP69B ZFP91 ZNF25 ZNF319 ZNF354A ZNF385A ZNF513 ZNF575 ZNF613 ZNF70 ZNF747
Column: srep34000-s5.xls-Table_S4-Unnamed_60
Caption: Supplementary Table S4

Genes (28): ADNP CEBPZ CIC CREBL2 DBP DEAF1 DMRT1 FOXN3 GON4L HOXC6 KCMF1 MSX2 MXD3 ONECUT2 PRDM10 SOX9 TFAP4 TFE3 TP73 YY1 ZFP64 ZFPM1 ZNF10 ZNF449 ZNF451 ZNF592 ZNF646 ZZZ3
Column: srep34000-s5.xls-Table_S4-Unnamed_61
Caption: Supplementary Table S4

Genes (22): ARHGAP35 CEBPZ DMRTA1 ETV3L FOXC2 FOXD3 GLI3 GON4L KLF3 NHLH1 PLAGL2 PRDM15 SP1 TFE3 TWIST1 UBTF ZBTB1 ZNF267 ZNF557 ZNF620 ZNF839 ZSCAN29
Column: srep34000-s5.xls-Table_S4-Unnamed_62
Caption: Supplementary Table S4

Genes (22): CREB3L1 CREBL2 E2F6 EZH1 EZH2 FOXK2 GABPA GON4L IRX6 MYBL1 NSD2 TCF15 ZBTB12 ZNF124 ZNF2 ZNF23 ZNF280D ZNF281 ZNF35 ZNF554 ZNF579 ZNF708
Column: srep34000-s5.xls-Table_S4-Unnamed_63
Caption: Supplementary Table S4

Genes (21): HOXA10 MTF1 MYNN OLIG3 PHB2 STAT6 TCF12 TCF20 TCF7 ZBTB1 ZBTB2 ZBTB4 ZBTB47 ZFX ZNF169 ZNF213 ZNF385A ZNF415 ZNF451 ZNF512 ZNF530
Column: srep34000-s5.xls-Table_S4-Unnamed_64
Caption: Supplementary Table S4

Genes (18): BCL11B E2F3 IRF3 MAFG MGA MZF1 NFIC NR3C1 NR5A2 PRDM12 STAT3 ZBTB17 ZFP69 ZNF609 ZNF629 ZNF697 ZNF777 ZNF92
Column: srep34000-s5.xls-Table_S4-Unnamed_65
Caption: Supplementary Table S4

Genes (18): ADNP FOSL1 FOXK2 FOXO4 NFE2L2 PBX4 SOX14 SOX4 TRPS1 UBTF ZNF219 ZNF226 ZNF444 ZNF573 ZNF597 ZNF646 ZNF687 ZNF721
Column: srep34000-s5.xls-Table_S4-Unnamed_66
Caption: Supplementary Table S4

Genes (16): DRAP1 E2F5 FOXO1 MIER1 PROX2 RFXANK RXRG TCF25 ZBTB34 ZBTB49 ZFPM2 ZNF25 ZNF425 ZNF500 ZNF622 ZNF93
Column: srep34000-s5.xls-Table_S4-Unnamed_67
Caption: Supplementary Table S4

Genes (15): CXXC1 ELK1 ETV2 HOMEZ IRF2 KCMF1 ZBTB10 ZNF324 ZNF341 ZNF358 ZNF503 ZNF580 ZNF646 ZNF740 ZNF761
Column: srep34000-s5.xls-Table_S4-Unnamed_68
Caption: Supplementary Table S4

Genes (15): CAMTA1 ELF4 IKZF4 MTF1 NR2F6 OVOL2 PREB RERE ZFP64 ZNF33B ZNF554 ZNF593 ZNF703 ZNF710 ZNF830
Column: srep34000-s5.xls-Table_S4-Unnamed_69
Caption: Supplementary Table S4

Genes (14): CREB1 ELK4 ETV2 FOXR2 IKZF5 MAZ MLLT1 NFRKB PBX2 POU2F1 RFXANK TFE3 ZBTB47 ZNF839
Column: srep34000-s5.xls-Table_S4-Unnamed_70
Caption: Supplementary Table S4

Genes (14): CREBL2 ELF4 HBP1 HES4 MXD3 PBX3 ZBTB47 ZNF302 ZNF317 ZNF32 ZNF398 ZNF442 ZNF699 ZNF74
Column: srep34000-s5.xls-Table_S4-Unnamed_71
Caption: Supplementary Table S4

Genes (12): E2F1 MAFG MYBL2 PKNOX1 ZBTB41 ZBTB48 ZNF10 ZNF207 ZNF275 ZNF460 ZNF557 ZNF593
Column: srep34000-s5.xls-Table_S4-Unnamed_72
Caption: Supplementary Table S4

Genes (12): ARHGAP35 ATF4 NR1H3 RFXANK SNAPC4 TWIST1 ZNF213 ZNF423 ZNF511 ZNF581 ZNF655 ZNF81
Column: srep34000-s5.xls-Table_S4-Unnamed_73
Caption: Supplementary Table S4

Genes (10): GABPA PAX5 ZBTB21 ZNF319 ZNF540 ZNF555 ZNF561 ZNF688 ZNF692 ZNF711
Column: srep34000-s5.xls-Table_S4-Unnamed_74
Caption: Supplementary Table S4

Genes (9): CREBL2 DACH1 ETV1 HMBOX1 MYB NPAS1 ZNF618 ZNF622 ZNF771
Column: srep34000-s5.xls-Table_S4-Unnamed_75
Caption: Supplementary Table S4

Genes (9): ARNT DLX2 SP4 SPDEF ZKSCAN1 ZNF117 ZNF236 ZNF460 ZNF513
Column: srep34000-s5.xls-Table_S4-Unnamed_76
Caption: Supplementary Table S4

Genes (9): BMAL2 CAMTA2 SALL1 TFEC ZFP2 ZNF496 ZNF513 ZNF516 ZNF558
Column: srep34000-s5.xls-Table_S4-Unnamed_77
Caption: Supplementary Table S4

Genes (9): DLX1 IKZF3 LHX6 OVOL1 PRDM15 ZIM2 ZNF277 ZNF516 ZNF839
Column: srep34000-s5.xls-Table_S4-Unnamed_78
Caption: Supplementary Table S4

Genes (8): CEBPB ETV2 HNF1B NR2C2 STAT2 YY2 ZNF124 ZNF181
Column: srep34000-s5.xls-Table_S4-Unnamed_79
Caption: Supplementary Table S4

Genes (8): ELK1 NR2F6 PCGF6 RREB1 TERB1 ZNF483 ZNF541 ZNF75A
Column: srep34000-s5.xls-Table_S4-Unnamed_80
Caption: Supplementary Table S4

Genes (7): HIF1A IKZF1 SP5 TCF20 ZKSCAN1 ZNF345 ZNF358
Column: srep34000-s5.xls-Table_S4-Unnamed_81
Caption: Supplementary Table S4

Genes (7): E2F1 GLIS3 HOXB13 PAX5 UBTF ZNF507 ZNF658
Column: srep34000-s5.xls-Table_S4-Unnamed_82
Caption: Supplementary Table S4

Genes (6): CEBPZ ESR1 MAFG MEIS3 PAX9 PRDM8
Column: srep34000-s5.xls-Table_S4-Unnamed_83
Caption: Supplementary Table S4

Genes (6): EZH2 SKI TCF20 ZBTB25 ZNF74 ZNF75A
Column: srep34000-s5.xls-Table_S4-Unnamed_84
Caption: Supplementary Table S4

Genes (6): ALX4 ARNT2 FOXM1 RUNX2 VENTX ZNF280D
Column: srep34000-s5.xls-Table_S4-Unnamed_85
Caption: Supplementary Table S4

Genes (5): CREM IRF6 RORC WIZ ZNF354C
Column: srep34000-s5.xls-Table_S4-Unnamed_87
Caption: Supplementary Table S4

Genes (5): GMEB1 TBX4 TCF19 TCF20 TSHZ3
Column: srep34000-s5.xls-Table_S4-Unnamed_88
Caption: Supplementary Table S4

Genes (25): APLF APTX BRCA1 DCLRE1C LIG1 LIG3 LIG4 MRE11 NBN NHEJ1 PARP1 PARP3 PNKP POLL POLM PRKDC RAD50 RBBP8 RIF1 TP53BP1 WRN XRCC1 XRCC4 XRCC5 XRCC6
Column: srep34000-s2.xls-Table_S1-Supplementary_Table_S1_Manually_curated_component_genes_for_each_DNA_repair_pathway
Caption: Supplementary Table S1

Genes (82): ABRAXAS1 ATM ATRX BABAM1 BABAM2 BARD1 BLM BRCA1 BRCA2 BRCC3 BRIP1 CHD4 CSNK2A1 CSNK2A2 CSNK2B DNA2 EME1 ERCC1 ERCC4 EXO1 GEN1 H2AX HERC2 HR KAT5 LIG3 MDC1 MRE11 MUS81 NABP1 NABP2 NBN OTUB1 PALB2 PARP1 PARPBP PCNA PIAS1 PIAS4 POLD1 POLD2 POLD3 POLD4 POLH PSIP1 RAD50 RAD51 RAD51AP1 RAD51B RAD51C RAD51D RAD52 RAD54B RAD54L RAD54L2 RBBP8 RIF1 RMI1 RMI2 RNF168 RNF20 RNF40 RNF8 RPA1 RPA2 RPA3 RPA4 RTEL1 SLX1A SLX1B SLX4 TOP3A TOP3B TP53BP1 TRIP12 UBE2N UBR5 UIMC1 USP3 XRCC2 XRCC3 ZNF365
Column: srep34000-s2.xls-Table_S1-Unnamed_1
Caption: Supplementary Table S1

Genes (67): CCNH CDK7 CETN2 CUL4A CUL4B DDB1 DDB2 EP300 ERCC1 ERCC2 ERCC3 ERCC4 ERCC5 ERCC6 ERCC8 GTF2H1 GTF2H2 GTF2H2C GTF2H2C_2 GTF2H3 GTF2H4 GTF2H5 HMGN1 LIG1 LIG3 MNAT1 NR1H2 PCNA POLD1 POLD2 POLD3 POLD4 POLE POLE2 POLE3 POLE4 POLK POLR2A POLR2B POLR2C POLR2D POLR2E POLR2F POLR2G POLR2H POLR2I POLR2J POLR2K POLR2L RAD23A RAD23B RBX1 RFC1 RFC2 RFC3 RFC4 RFC5 RPA1 RPA2 RPA3 RPA4 TCEA1 TCEA2 TCEA3 XAB2 XPA XPC
Column: srep34000-s2.xls-Table_S1-Unnamed_2
Caption: Supplementary Table S1

Genes (31): APEX1 APEX2 BRCA1 FEN1 HMGB1 LIG1 LIG3 MBD4 MPG MUTYH NEIL1 NEIL2 NEIL3 NTHL1 OGG1 PARP1 PCNA POLB POLD1 POLD2 POLD3 POLD4 POLE POLE2 POLE3 POLE4 POLL SMUG1 TDG UNG XRCC1
Column: srep34000-s2.xls-Table_S1-Unnamed_3
Caption: Supplementary Table S1

Genes (25): EXO1 LIG1 MLH1 MLH3 MRC1 MSH2 MSH3 MSH6 PCNA PMS1 PMS2 POLD1 POLD2 POLD3 POLD4 RFC1 RFC2 RFC3 RFC4 RFC5 RPA1 RPA2 RPA3 RPA4 SSBP1
Column: srep34000-s2.xls-Table_S1-Unnamed_4
Caption: Supplementary Table S1

Genes (29): BRCA1 BRCA2 BRIP1 EME1 ERCC1 ERCC4 FAAP100 FAAP24 FAN1 FANCA FANCB FANCC FANCD2 FANCE FANCF FANCG FANCI FANCL FANCM MAD2L2 MUS81 PALB2 PCNA RAD51C REV1 REV3L SLX4 USP1 WDR48
Column: srep34000-s2.xls-Table_S1-Unnamed_5
Caption: Supplementary Table S1

Paper: PMC5036051 (part 2 of 2)
